Paper: PMC8826782
Source: Rummagene, which extracts columns of genes from supplementary tables. Genes are given as human symbols even where the study used another organism, and not in the table's order.

Column: vdac002_suppl_supplementary_table_s1.docx-0-Gene
Caption: bootstrapping technique on the FoundationOne data set to perform a power analysis (Supplementary Methods, **Supplementary Table 1**)  Click here for additional data file
Genes (5): EGFR, NF1, PTEN, TERT, TP53

Column: vdac002_suppl_supplementary_table_s3.docx-0-Unnamed_0; vdac002_suppl_supplementary_table_s2.docx-0-Unnamed_0
Caption: were associated with improved OS when compared to other EOR in the FDR-adjusted analysis (**Supplementary Table 3**)  Click here for additional data file
Genes (8): CDKN2A, CDKN2B, EGFR, NF1, PDGFRA, PIK3CA, PTEN, TP53
